Paper: PMC6030214 (part 1 of 3)
Source: Rummagene, which extracts columns of genes from supplementary tables. Genes are given as human symbols even where the study used another organism, and not in the table's order.

Column: 41467_2018_5016_MOESM7_ESM.xls-Sheet1-Unnamed_1
Caption: only a few known TFs were recovered as unique hubs (Table 2; Supplementary Data **4**)  Supplementary Data 4
Genes (6): TRERF1, GLI2, MAF, SNAI2, L3MBTL1, TCF21

Column: 41467_2018_5016_MOESM7_ESM.xls-Sheet1-Unnamed_2
Caption: only a few known TFs were recovered as unique hubs (Table 2; Supplementary Data **4**)  Supplementary Data 4
Genes (10): HSF1, ELF2, FOXQ1, GFI1, AGTR2, IKZF4, E2F3, BCL11B, IKZF2, CREM

Column: 41467_2018_5016_MOESM7_ESM.xls-Sheet1-Unnamed_3
Caption: only a few known TFs were recovered as unique hubs (Table 2; Supplementary Data **4**)  Supplementary Data 4
Genes (9): FOXG1, NKX2-3, BATF3, ZBTB1, HEY2, MECOM, LCORL, THRB, EBF1

Column: 41467_2018_5016_MOESM7_ESM.xls-Sheet1-Unnamed_4
Caption: only a few known TFs were recovered as unique hubs (Table 2; Supplementary Data **4**)  Supplementary Data 4
Genes (8): SPDEF, NHLH2, ATF3, DEAF1, CREB3L4, CEBPB, RCOR2, HOXC5

Column: 41467_2018_5016_MOESM7_ESM.xls-Sheet1-Unnamed_5
Caption: only a few known TFs were recovered as unique hubs (Table 2; Supplementary Data **4**)  Supplementary Data 4
Genes (7): SMARCC1, BBX, KLF11, HMGB1, BHLHE40, CDC5L, FOXC2

Column: 41467_2018_5016_MOESM7_ESM.xls-Sheet1-Unnamed_6
Caption: only a few known TFs were recovered as unique hubs (Table 2; Supplementary Data **4**)  Supplementary Data 4
Genes (8): OSR1, NR1H4, FOXD2, GATA2, SP100, ETV6, SIX4, BCL11B

Column: 41467_2018_5016_MOESM7_ESM.xls-Sheet1-Unnamed_7
Caption: only a few known TFs were recovered as unique hubs (Table 2; Supplementary Data **4**)  Supplementary Data 4
Genes (8): HOXB2, LIN28B, GATA1, DLX6, LHX6, NEUROG3, HOXA4, PRDM6

Column: 41467_2018_5016_MOESM7_ESM.xls-Sheet1-Unnamed_8
Caption: only a few known TFs were recovered as unique hubs (Table 2; Supplementary Data **4**)  Supplementary Data 4
Genes (7): NR1D2, ISL1, CREB3L3, HOMEZ, HOXC10, HOXD11, NR2E1

Column: 41467_2018_5016_MOESM7_ESM.xls-Sheet1-Unnamed_9
Caption: only a few known TFs were recovered as unique hubs (Table 2; Supplementary Data **4**)  Supplementary Data 4
Genes (7): ZBTB44, ZHX2, GLMP, E2F2, PAX5, FOXN4, TFAP4

Column: 41467_2018_5016_MOESM7_ESM.xls-Sheet1-Unnamed_11
Caption: only a few known TFs were recovered as unique hubs (Table 2; Supplementary Data **4**)  Supplementary Data 4
Genes (8): KLF16, POU4F2, NFIB, ID3, MTA1, MIER3, TBX5, GATA2

Column: 41467_2018_5016_MOESM7_ESM.xls-Sheet1-Unnamed_13
Caption: only a few known TFs were recovered as unique hubs (Table 2; Supplementary Data **4**)  Supplementary Data 4
Genes (9): NEUROD2, HOXD1, SATB2, HEYL, SPIB, IKZF3, MXD1, STAT4, MLX

Column: 41467_2018_5016_MOESM7_ESM.xls-Sheet1-Unnamed_14
Caption: only a few known TFs were recovered as unique hubs (Table 2; Supplementary Data **4**)  Supplementary Data 4
Genes (7): TBXT, MXD4, PRDM13, HOXA2, RBPJ, HLX, HSFY2

Column: 41467_2018_5016_MOESM7_ESM.xls-Sheet1-Unnamed_15
Caption: only a few known TFs were recovered as unique hubs (Table 2; Supplementary Data **4**)  Supplementary Data 4
Genes (8): SP2, GRHL1, MSGN1, ZNF219, LITAF, HNF1A, ZBTB14, ETV6

Column: 41467_2018_5016_MOESM7_ESM.xls-Sheet1-Unnamed_18
Caption: only a few known TFs were recovered as unique hubs (Table 2; Supplementary Data **4**)  Supplementary Data 4
Genes (7): OTX2, RCOR2, BMAL2, EBF1, SOX7, ZIK1, MYB

Column: 41467_2018_5016_MOESM7_ESM.xls-Sheet1-Unnamed_19
Caption: only a few known TFs were recovered as unique hubs (Table 2; Supplementary Data **4**)  Supplementary Data 4
Genes (10): BCL6B, MBD2, ERG, HDX, ELF4, SOX18, FOSL1, FOXI3, PBX3, NKX3-2

Column: 41467_2018_5016_MOESM7_ESM.xls-Sheet1-Unnamed_20
Caption: only a few known TFs were recovered as unique hubs (Table 2; Supplementary Data **4**)  Supplementary Data 4
Genes (9): FOXD2, ESRRG, ARX, HOXA1, SOX7, HOXA4, ST18, TOX3, NEUROD2

Column: 41467_2018_5016_MOESM7_ESM.xls-Sheet1-Unnamed_21
Caption: only a few known TFs were recovered as unique hubs (Table 2; Supplementary Data **4**)  Supplementary Data 4
Genes (6): FEV, NFIL3, ETS1, HMGB1, REST, YY2

Column: 41467_2018_5016_MOESM7_ESM.xls-Sheet1-Unnamed_22
Caption: only a few known TFs were recovered as unique hubs (Table 2; Supplementary Data **4**)  Supplementary Data 4
Genes (7): EHF, BMAL1, DNAJC2, ETV5, ERF, ATF6B, FIZ1

Column: 41467_2018_5016_MOESM7_ESM.xls-Sheet1-Unnamed_23
Caption: only a few known TFs were recovered as unique hubs (Table 2; Supplementary Data **4**)  Supplementary Data 4
Genes (8): MYCN, MNX1, ARID5A, E2F7, HMX2, HMGA1, GFI1, GRHL1

Column: 41467_2018_5016_MOESM7_ESM.xls-Sheet1-Unnamed_24
Caption: only a few known TFs were recovered as unique hubs (Table 2; Supplementary Data **4**)  Supplementary Data 4
Genes (8): ATF7, REPIN1, BCL6B, CREB3L2, SP4, LITAF, CREB3L3, ZBTB16

Column: 41467_2018_5016_MOESM7_ESM.xls-Sheet1-Unnamed_25
Caption: only a few known TFs were recovered as unique hubs (Table 2; Supplementary Data **4**)  Supplementary Data 4
Genes (10): MYSM1, STAT3, THAP11, TSHZ1, CDX2, ARID4B, BCL11B, SREBF1, CAMTA1, ESRRA

Column: 41467_2018_5016_MOESM7_ESM.xls-Sheet1-Unnamed_27
Caption: only a few known TFs were recovered as unique hubs (Table 2; Supplementary Data **4**)  Supplementary Data 4
Genes (8): FOXO4, CREB1, DEAF1, CDIP1, GATAD1, BBX, BAZ2A, CARHSP1

Column: 41467_2018_5016_MOESM7_ESM.xls-Sheet1-Unnamed_28
Caption: only a few known TFs were recovered as unique hubs (Table 2; Supplementary Data **4**)  Supplementary Data 4
Genes (8): STAT4, BARHL1, NFE2L3, BHLHA15, FIGLA, POU4F1, HOXD12, L3MBTL4

Column: 41467_2018_5016_MOESM7_ESM.xls-Sheet1-Unnamed_29
Caption: only a few known TFs were recovered as unique hubs (Table 2; Supplementary Data **4**)  Supplementary Data 4
Genes (8): ETV3, FIZ1, HES6, NR6A1, TBR1, CREB3L3, TEAD2, MLXIP

Column: 41467_2018_5016_MOESM7_ESM.xls-Sheet1-Unnamed_30
Caption: only a few known TFs were recovered as unique hubs (Table 2; Supplementary Data **4**)  Supplementary Data 4
Genes (7): E2F7, MYB, FOXO6, IRF6, PRRX2, FOXC2, ATOH1

Column: 41467_2018_5016_MOESM7_ESM.xls-Sheet1-Unnamed_31
Caption: only a few known TFs were recovered as unique hubs (Table 2; Supplementary Data **4**)  Supplementary Data 4
Genes (8): NKX2-4, MYF6, PAX4, RFX8, IRF8, HOXA9, ONECUT1, FOXA1

Column: 41467_2018_5016_MOESM7_ESM.xls-Sheet1-Unnamed_33
Caption: only a few known TFs were recovered as unique hubs (Table 2; Supplementary Data **4**)  Supplementary Data 4
Genes (9): PPARA, RARB, TSHZ3, DLX1, PRDM10, TBX22, SMAD9, PITX1, L3MBTL1

Column: 41467_2018_5016_MOESM7_ESM.xls-Sheet1-Unnamed_34
Caption: only a few known TFs were recovered as unique hubs (Table 2; Supplementary Data **4**)  Supplementary Data 4
Genes (5): CERS2, FOXP1, OLIG1, TCF23, TSC22D1

Column: 41467_2018_5016_MOESM7_ESM.xls-Sheet1-Unnamed_37
Caption: only a few known TFs were recovered as unique hubs (Table 2; Supplementary Data **4**)  Supplementary Data 4
Genes (8): ARID5B, TEAD3, MNT, RUNX1, FOSL2, YBX2, ETV5, BMAL1

Column: 41467_2018_5016_MOESM7_ESM.xls-Sheet1-Unnamed_38
Caption: only a few known TFs were recovered as unique hubs (Table 2; Supplementary Data **4**)  Supplementary Data 4
Genes (9): PAX6, MSX2, E2F1, BACH2, ATF7, RORB, ELF4, DBX2, NR2E1

Column: 41467_2018_5016_MOESM7_ESM.xls-Sheet1-Unnamed_39
Caption: only a few known TFs were recovered as unique hubs (Table 2; Supplementary Data **4**)  Supplementary Data 4
Genes (6): EBF4, NEUROD1, ONECUT2, ZBTB7C, UNCX, FOXD2

Column: 41467_2018_5016_MOESM7_ESM.xls-Sheet1-Unnamed_40
Caption: only a few known TFs were recovered as unique hubs (Table 2; Supplementary Data **4**)  Supplementary Data 4
Genes (6): LEF1, BHLHA15, ZBTB17, PROX2, ZFP82, TBX3

Column: 41467_2018_5016_MOESM7_ESM.xls-Sheet1-Unnamed_41
Caption: only a few known TFs were recovered as unique hubs (Table 2; Supplementary Data **4**)  Supplementary Data 4
Genes (10): HSF2, THRB, DBP, ZFHX3, HMGB1, MIER3, ERF, JUND, GATAD1, CSDE1

Column: 41467_2018_5016_MOESM7_ESM.xls-Sheet1-Unnamed_42
Caption: only a few known TFs were recovered as unique hubs (Table 2; Supplementary Data **4**)  Supplementary Data 4
Genes (6): ZSCAN21, FOSB, ZFP64, CREB1, TCF7L1, DCDC2

Column: 41467_2018_5016_MOESM7_ESM.xls-Sheet1-Unnamed_43
Caption: only a few known TFs were recovered as unique hubs (Table 2; Supplementary Data **4**)  Supplementary Data 4
Genes (7): SP110, GLIS3, IRF1, DMRTB1, ID4, MECOM, EGR2

Column: 41467_2018_5016_MOESM7_ESM.xls-Sheet1-Unnamed_44
Caption: only a few known TFs were recovered as unique hubs (Table 2; Supplementary Data **4**)  Supplementary Data 4
Genes (5): ZSCAN12, SOX7, SOX17, ZFP1, IRF7

Column: 41467_2018_5016_MOESM7_ESM.xls-Sheet1-Unnamed_45
Caption: only a few known TFs were recovered as unique hubs (Table 2; Supplementary Data **4**)  Supplementary Data 4
Genes (7): SOX21, VSX1, TFAP4, TSHZ2, ARX, SP4, TOX3

Column: 41467_2018_5016_MOESM7_ESM.xls-Sheet1-Unnamed_46
Caption: only a few known TFs were recovered as unique hubs (Table 2; Supplementary Data **4**)  Supplementary Data 4
Genes (9): L3MBTL1, POU6F1, LMX1A, UNCX, EMX2, POU3F3, MECOM, DMRT2, ONECUT3

Column: 41467_2018_5016_MOESM7_ESM.xls-Sheet1-Unnamed_49
Caption: only a few known TFs were recovered as unique hubs (Table 2; Supplementary Data **4**)  Supplementary Data 4
Genes (5): SALL4, ETV2, ELK3, HHEX, NFX1

Column: 41467_2018_5016_MOESM7_ESM.xls-Sheet1-Unnamed_50
Caption: only a few known TFs were recovered as unique hubs (Table 2; Supplementary Data **4**)  Supplementary Data 4
Genes (5): YBX3, JARID2, POU3F1, MYRF, SALL2

Column: 41467_2018_5016_MOESM7_ESM.xls-Sheet1-Unnamed_51
Caption: only a few known TFs were recovered as unique hubs (Table 2; Supplementary Data **4**)  Supplementary Data 4
Genes (9): EBF2, GSC, AFF3, HOXB5, ATOH8, MYRFL, DMRT3, NR1I3, HOXB6

Column: 41467_2018_5016_MOESM7_ESM.xls-Sheet1-Unnamed_53
Caption: only a few known TFs were recovered as unique hubs (Table 2; Supplementary Data **4**)  Supplementary Data 4
Genes (6): MBD3, ZNF260, KDM5A, CTCF, HMGB1, HOXB1

Column: 41467_2018_5016_MOESM7_ESM.xls-Sheet1-Unnamed_54
Caption: only a few known TFs were recovered as unique hubs (Table 2; Supplementary Data **4**)  Supplementary Data 4
Genes (7): ATF4, TP53, JUN, TSC22D1, HMGB3, SMARCE1, VEZF1

Column: 41467_2018_5016_MOESM7_ESM.xls-Sheet1-Unnamed_55
Caption: only a few known TFs were recovered as unique hubs (Table 2; Supplementary Data **4**)  Supplementary Data 4
Genes (10): KLF4, DMRTA2, SMAD9, FOXP1, FOXL1, VDR, GLIS3, KLF14, FOSL1, ELF4

Column: 41467_2018_5016_MOESM7_ESM.xls-Sheet1-Unnamed_56
Caption: only a few known TFs were recovered as unique hubs (Table 2; Supplementary Data **4**)  Supplementary Data 4
Genes (10): TCF4, AEBP2, ZNF146, ZNF814, MIER1, ZNF441, ARID1A, HIF1A, ZNF286A, TSC22D2

Column: 41467_2018_5016_MOESM7_ESM.xls-Sheet1-Unnamed_57
Caption: only a few known TFs were recovered as unique hubs (Table 2; Supplementary Data **4**)  Supplementary Data 4
Genes (6): ZIC5, HES1, THAP5, GATAD2A, ZFP36L2, ARID1B

Column: 41467_2018_5016_MOESM7_ESM.xls-Sheet1-Unnamed_58
Caption: only a few known TFs were recovered as unique hubs (Table 2; Supplementary Data **4**)  Supplementary Data 4
Genes (10): YY1, ZNF281, ZNF562, BLZF1, POU3F2, TBXT, TSHZ1, CAMTA1, ZFX, SIM1

Column: 41467_2018_5016_MOESM7_ESM.xls-Sheet1-Unnamed_59
Caption: only a few known TFs were recovered as unique hubs (Table 2; Supplementary Data **4**)  Supplementary Data 4
Genes (7): PPARA, ATF4, ZNF491, AHR, ZNF555, ZNF490, TEAD1

Column: 41467_2018_5016_MOESM7_ESM.xls-Sheet1-Unnamed_60
Caption: only a few known TFs were recovered as unique hubs (Table 2; Supplementary Data **4**)  Supplementary Data 4
Genes (6): ZNF264, ZNF506, ZBTB3, ZNF696, ZNF480, ZNF528

Column: 41467_2018_5016_MOESM7_ESM.xls-Sheet1-Unnamed_61
Caption: only a few known TFs were recovered as unique hubs (Table 2; Supplementary Data **4**)  Supplementary Data 4
Genes (9): HES2, ZNF865, ZNF527, ZNF773, SMAD2, ARID3A, GATA2, ZNF674, ZNF850

Column: 41467_2018_5016_MOESM7_ESM.xls-Sheet1-Unnamed_62
Caption: only a few known TFs were recovered as unique hubs (Table 2; Supplementary Data **4**)  Supplementary Data 4
Genes (13): THAP1, ZNF526, NKX2-8, ZNF174, DNAJC1, ZNF202, ZNF829, KLF2, SREBF1, ELF3, NFATC3, CCDC169-SOHLH2, RFX5

Column: 41467_2018_5016_MOESM7_ESM.xls-Sheet1-Unnamed_63
Caption: only a few known TFs were recovered as unique hubs (Table 2; Supplementary Data **4**)  Supplementary Data 4
Genes (12): TGIF2, ZNF17, PIAS3, PHOX2B, KLF17, ZNF233, ZNF469, SALL3, IRX5, ZNF606, ZNF317, SIX4

Column: 41467_2018_5016_MOESM7_ESM.xls-Sheet1-Unnamed_64
Caption: only a few known TFs were recovered as unique hubs (Table 2; Supplementary Data **4**)  Supplementary Data 4
Genes (15): STAT5A, SOX21, GLIS2, BCL6, ZNF771, ZNF630, AFF2, TCF3, ZNF468, ZNF446, FOXJ2, ZNF12, MEF2D, ZNF516, ZNF354B

Column: 41467_2018_5016_MOESM7_ESM.xls-Sheet1-Unnamed_65
Caption: only a few known TFs were recovered as unique hubs (Table 2; Supplementary Data **4**)  Supplementary Data 4
Genes (16): ZNF583, OTP, PRDM16, NEUROD1, ATOH8, NFE2L3, MANEA, FOXD4L5, DBP, GLI4, NEUROG2, NFE2, ZNF534, ZNF396, ZBTB7B, ZNF502

Column: 41467_2018_5016_MOESM7_ESM.xls-Sheet1-Unnamed_66
Caption: only a few known TFs were recovered as unique hubs (Table 2; Supplementary Data **4**)  Supplementary Data 4
Genes (15): ZNF224, ZNF581, STAT4, ESRRA, TP53, FERD3L, ZNF687, ZNF580, ZHX2, CERS3, HEY2, ZNF646, CERS4, ZSCAN22, ZNF205

Column: 41467_2018_5016_MOESM7_ESM.xls-Sheet1-Unnamed_67
Caption: only a few known TFs were recovered as unique hubs (Table 2; Supplementary Data **4**)  Supplementary Data 4
Genes (21): ZNF14, ZNF211, SOX8, MEIS1, FOXL1, ZNF134, POU3F1, ID1, TFE3, ZNF554, ZNF275, ZNF768, SOX1, ZNF226, IRX1, ZFP90, ZSCAN9, ZNF254, MEIS2, EOMES, ZNF30

Column: 41467_2018_5016_MOESM7_ESM.xls-Sheet1-Unnamed_68
Caption: only a few known TFs were recovered as unique hubs (Table 2; Supplementary Data **4**)  Supplementary Data 4
Genes (19): LMX1A, ZIK1, ZNF730, NKX6-1, MNT, ZNF519, ZNF675, ZNF230, ZNF286A, TFAP4, ZNF682, TGIF1, ZNF121, ZNF613, ATF1, ZNF473, ZNF20, ZNF559, ID3

Column: 41467_2018_5016_MOESM7_ESM.xls-Sheet1-Unnamed_69
Caption: only a few known TFs were recovered as unique hubs (Table 2; Supplementary Data **4**)  Supplementary Data 4
Genes (9): ZNF530, ZSCAN21, SMARCC2, ETS1, BCLAF1, THRB, HEYL, PBX1, ARID1A

Column: 41467_2018_5016_MOESM7_ESM.xls-Sheet1-Unnamed_70
Caption: only a few known TFs were recovered as unique hubs (Table 2; Supplementary Data **4**)  Supplementary Data 4
Genes (11): ZBTB16, CREB3L1, ZNF284, ZNF18, ZNF223, MAFF, ZNF844, TBP, VSX2, ZFY, TRERF1

Column: 41467_2018_5016_MOESM7_ESM.xls-Sheet1-Unnamed_71
Caption: only a few known TFs were recovered as unique hubs (Table 2; Supplementary Data **4**)  Supplementary Data 4
Genes (12): BLZF1, ZNF747, ZNF214, SP8, SOX15, ESR2, ZNF382, SMAD7, ZBED6, HOXC10, ZNF471, SIX5

Column: 41467_2018_5016_MOESM7_ESM.xls-Sheet1-Unnamed_72
Caption: only a few known TFs were recovered as unique hubs (Table 2; Supplementary Data **4**)  Supplementary Data 4
Genes (10): ZBTB49, NR3C2, FOXO6, ZNF700, ARID3B, TAL1, HLX, CSDC2, SHOX2, IRF5

Column: 41467_2018_5016_MOESM7_ESM.xls-Sheet1-Unnamed_73
Caption: only a few known TFs were recovered as unique hubs (Table 2; Supplementary Data **4**)  Supplementary Data 4
Genes (12): NEUROD2, OTX2, GLIS3, ZNF319, HES7, ZNF341, PAX2, ESR1, RHOXF1, GATA2, HMGB2, RELB

Column: 41467_2018_5016_MOESM7_ESM.xls-Sheet1-Unnamed_74
Caption: only a few known TFs were recovered as unique hubs (Table 2; Supplementary Data **4**)  Supplementary Data 4
Genes (14): ZFP28, ZNF880, GLI3, THAP9, KLF8, NR2C1, NME1-NME2, ZBTB40, TEAD2, ZNF71, NFKB2, SETDB2, OVOL2, ZNF628

Column: 41467_2018_5016_MOESM7_ESM.xls-Sheet1-Unnamed_75
Caption: only a few known TFs were recovered as unique hubs (Table 2; Supplementary Data **4**)  Supplementary Data 4
Genes (9): CEBPA, RUNX2, FOXN4, FOSB, INSM2, LHX2, KLF6, PBX4, ZFP69

Column: 41467_2018_5016_MOESM7_ESM.xls-Sheet1-Unnamed_76
Caption: only a few known TFs were recovered as unique hubs (Table 2; Supplementary Data **4**)  Supplementary Data 4
Genes (11): ZNF816, GLIS1, ZSCAN2, ZBTB3, HELT, IKZF3, CEBPB, ZNF99, ZNF404, ZNF217, ETV2

Column: 41467_2018_5016_MOESM7_ESM.xls-Sheet1-Unnamed_77
Caption: only a few known TFs were recovered as unique hubs (Table 2; Supplementary Data **4**)  Supplementary Data 4
Genes (13): GLI2, TFEB, FOXD4L1, ZNF222, PKNOX1, ZBTB38, ZNF398, MSC, HOXB2, FEZF1, ZNF763, ZNF773, MYT1

Column: 41467_2018_5016_MOESM7_ESM.xls-Sheet1-Unnamed_78
Caption: only a few known TFs were recovered as unique hubs (Table 2; Supplementary Data **4**)  Supplementary Data 4
Genes (9): ZNF845, FOXF1, ZNF557, PRDM13, ZNF595, ZNF324, FOXF2, ZNF497, ARID3A

Column: 41467_2018_5016_MOESM7_ESM.xls-Sheet1-Unnamed_79
Caption: only a few known TFs were recovered as unique hubs (Table 2; Supplementary Data **4**)  Supplementary Data 4
Genes (18): ZNF283, FOXL2, GLI1, DMBX1, ZNF621, ZNF836, ZNF132, ZNF234, ZNF101, ZNF267, ESRRB, SIX3, NPAS2, MEF2C, EBF3, KDM5D, ZNF500, TADA2B

Column: 41467_2018_5016_MOESM7_ESM.xls-Sheet1-Unnamed_80
Caption: only a few known TFs were recovered as unique hubs (Table 2; Supplementary Data **4**)  Supplementary Data 4
Genes (17): NKX3-2, ZNF891, ZNF875, DLX6, PGR, ZNF169, ZNF780B, ZNF853, THAP8, MYRF, ZNF749, ZNF135, ZNF177, SNAI2, RFX8, HES2, ZNF391

Column: 41467_2018_5016_MOESM7_ESM.xls-Sheet1-Unnamed_81
Caption: only a few known TFs were recovered as unique hubs (Table 2; Supplementary Data **4**)  Supplementary Data 4
Genes (14): EGR4, PITX1, NFIA, TCF4, HOXC6, FOXN1, ZNF488, JUND, MYB, MYBL2, NFIB, ANKRD30A, ID4, FOXH1

Column: 41467_2018_5016_MOESM7_ESM.xls-Sheet1-Unnamed_82
Caption: only a few known TFs were recovered as unique hubs (Table 2; Supplementary Data **4**)  Supplementary Data 4
Genes (18): LMX1B, ZNF662, ZNF879, HHEX, ZGLP1, ZNF713, SNAI1, ZNF784, PRRX1, FOXD4L3, RARA, NHLH2, ZNF782, TFAP2D, ZBTB42, ZBTB7C, ZNF878, ZNF525

Column: 41467_2018_5016_MOESM7_ESM.xls-Sheet1-Unnamed_83
Caption: only a few known TFs were recovered as unique hubs (Table 2; Supplementary Data **4**)  Supplementary Data 4
Genes (15): ZNF573, HOXB7, NR6A1, ZFX, FOXD3, BCL11B, ZNF23, PAX8, ZBTB21, MLX, ZNF776, ZNF692, ZNF454, ZNF213, NFATC4

Column: 41467_2018_5016_MOESM7_ESM.xls-Sheet1-Unnamed_84
Caption: only a few known TFs were recovered as unique hubs (Table 2; Supplementary Data **4**)  Supplementary Data 4
Genes (17): ZNF419, HMGA2, ZNF699, ZNF443, ZNF69, DMRTA2, ZNF570, FOXN3, ZNF564, FOXM1, ZBTB2, NFKB1, ZNF136, LEF1, ZNF676, ZNF556, E2F7

Column: 41467_2018_5016_MOESM7_ESM.xls-Sheet1-Unnamed_85
Caption: only a few known TFs were recovered as unique hubs (Table 2; Supplementary Data **4**)  Supplementary Data 4
Genes (15): DMRTA1, BARHL1, ZNF442, ZNF180, ZNF565, GATAD2A, ISL2, ZFP41, SP110, ZNF461, HIF3A, NRF1, ZNF426, ZNF654, TCF7L1

Column: 41467_2018_5016_MOESM7_ESM.xls-Sheet1-Unnamed_86
Caption: only a few known TFs were recovered as unique hubs (Table 2; Supplementary Data **4**)  Supplementary Data 4
Genes (17): PAX7, ZNF48, JDP2, KLF13, ZNF684, ZNF232, ZBTB7A, ZNF75A, MTA2, ASCL2, IRF9, ELK4, ZNF397, PIAS4, SP2, BHLHE41, ZNF276

Column: 41467_2018_5016_MOESM7_ESM.xls-Sheet1-Unnamed_89
Caption: only a few known TFs were recovered as unique hubs (Table 2; Supplementary Data **4**)  Supplementary Data 4
Genes (5): E2F8, WDHD1, HMGB2, SSRP1, HMGB1

Column: 41467_2018_5016_MOESM7_ESM.xls-Sheet1-Unnamed_93
Caption: only a few known TFs were recovered as unique hubs (Table 2; Supplementary Data **4**)  Supplementary Data 4
Genes (7): NR1H2, SNAPC4, AFF3, TOX3, GMEB2, NEUROD6, RELB

Column: 41467_2018_5016_MOESM7_ESM.xls-Sheet1-Unnamed_98
Caption: only a few known TFs were recovered as unique hubs (Table 2; Supplementary Data **4**)  Supplementary Data 4
Genes (5): PROX1, SOX2, TFAP2C, DLX2, INSM2

Column: 41467_2018_5016_MOESM7_ESM.xls-Sheet1-Unnamed_114
Caption: only a few known TFs were recovered as unique hubs (Table 2; Supplementary Data **4**)  Supplementary Data 4
Genes (6): POU1F1, NFATC2, SOX9, IKZF4, ATF5, TSC22D1

Column: 41467_2018_5016_MOESM7_ESM.xls-Sheet1-Unnamed_119
Caption: only a few known TFs were recovered as unique hubs (Table 2; Supplementary Data **4**)  Supplementary Data 4
Genes (6): E2F3, DMRTB1, HIVEP2, PKNOX2, EGR2, POU3F3

Column: 41467_2018_5016_MOESM7_ESM.xls-Sheet1-Unnamed_120
Caption: only a few known TFs were recovered as unique hubs (Table 2; Supplementary Data **4**)  Supplementary Data 4
Genes (5): MBD2, PRDM4, MEF2D, TCF23, POU6F1

Column: 41467_2018_5016_MOESM7_ESM.xls-Sheet1-Unnamed_124
Caption: only a few known TFs were recovered as unique hubs (Table 2; Supplementary Data **4**)  Supplementary Data 4
Genes (6): NFATC4, NFYA, ZBTB45, ZFP82, KLF10, STAT6

Column: 41467_2018_5016_MOESM7_ESM.xls-Sheet1-Unnamed_130
Caption: only a few known TFs were recovered as unique hubs (Table 2; Supplementary Data **4**)  Supplementary Data 4
Genes (5): NFIX, ZFPM2, FOXO4, CREB3L4, ARID3A

Column: 41467_2018_5016_MOESM7_ESM.xls-Sheet1-Unnamed_131
Caption: only a few known TFs were recovered as unique hubs (Table 2; Supplementary Data **4**)  Supplementary Data 4
Genes (5): VDR, IRF4, TWIST1, REL, MYOG

Column: 41467_2018_5016_MOESM7_ESM.xls-Sheet1-Unnamed_133
Caption: only a few known TFs were recovered as unique hubs (Table 2; Supplementary Data **4**)  Supplementary Data 4
Genes (5): EOMES, HSF5, ZBTB1, ZSCAN20, ZFP69

Column: 41467_2018_5016_MOESM7_ESM.xls-Sheet1-Unnamed_139
Caption: only a few known TFs were recovered as unique hubs (Table 2; Supplementary Data **4**)  Supplementary Data 4
Genes (6): ARID3B, ESRRG, ZNF496, SCX, RCOR1, ZBTB40

Column: 41467_2018_5016_MOESM7_ESM.xls-Sheet1-Unnamed_141
Caption: only a few known TFs were recovered as unique hubs (Table 2; Supplementary Data **4**)  Supplementary Data 4
Genes (6): MYT1, CTCFL, MYRFL, TBX21, BARX1, TCF7L1

Column: 41467_2018_5016_MOESM7_ESM.xls-Sheet1-Unnamed_142
Caption: only a few known TFs were recovered as unique hubs (Table 2; Supplementary Data **4**)  Supplementary Data 4
Genes (10): GRHL1, KLF3, NFE2L1, ATF3, IRF6, KLF4, CSDE1, KLF6, ATF4, YBX3

Column: 41467_2018_5016_MOESM7_ESM.xls-Sheet1-Unnamed_143
Caption: only a few known TFs were recovered as unique hubs (Table 2; Supplementary Data **4**)  Supplementary Data 4
Genes (9): MYBL1, GATA4, SOX5, ATF7, PAX3, EBF2, ZFP37, SALL3, TBX22

Column: 41467_2018_5016_MOESM7_ESM.xls-Sheet1-Unnamed_144
Caption: only a few known TFs were recovered as unique hubs (Table 2; Supplementary Data **4**)  Supplementary Data 4
Genes (8): DMBX1, FOXJ1, BCL6B, LHX3, ZIC2, HOMEZ, HOXD11, MYF6

Column: 41467_2018_5016_MOESM7_ESM.xls-Sheet1-Unnamed_145
Caption: only a few known TFs were recovered as unique hubs (Table 2; Supplementary Data **4**)  Supplementary Data 4
Genes (9): RREB1, ZNF219, THAP7, RFX5, IRF4, MTA1, VEZF1, HOXB4, PRDM4

Column: 41467_2018_5016_MOESM7_ESM.xls-Sheet1-Unnamed_146
Caption: only a few known TFs were recovered as unique hubs (Table 2; Supplementary Data **4**)  Supplementary Data 4
Genes (9): HOXC13, AR, AFF3, BACH2, ELF2, PLOD1, BMAL1, MTF1, ZFPM1

Column: 41467_2018_5016_MOESM7_ESM.xls-Sheet1-Unnamed_147
Caption: only a few known TFs were recovered as unique hubs (Table 2; Supplementary Data **4**)  Supplementary Data 4
Genes (8): SCRT1, MEIS3, BHLHA15, HES3, CSDC2, BATF, L3MBTL1, MYOG

Column: 41467_2018_5016_MOESM7_ESM.xls-Sheet1-Unnamed_148
Caption: only a few known TFs were recovered as unique hubs (Table 2; Supplementary Data **4**)  Supplementary Data 4
Genes (7): E2F6, HOXB3, GATA6, FOXM1, KLF16, ELF5, ZBTB8A

Column: 41467_2018_5016_MOESM7_ESM.xls-Sheet1-Unnamed_149
Caption: only a few known TFs were recovered as unique hubs (Table 2; Supplementary Data **4**)  Supplementary Data 4
Genes (7): ZSCAN26, GLI2, SP100, THAP2, THRB, STAT5A, HOXB2

Column: 41467_2018_5016_MOESM7_ESM.xls-Sheet1-Unnamed_152
Caption: only a few known TFs were recovered as unique hubs (Table 2; Supplementary Data **4**)  Supplementary Data 4
Genes (9): HOXB9, TOX3, SP110, TFDP2, POU6F2, SETDB2, PEG3, ASCL1, STAT1

Column: 41467_2018_5016_MOESM7_ESM.xls-Sheet1-Unnamed_153
Caption: only a few known TFs were recovered as unique hubs (Table 2; Supplementary Data **4**)  Supplementary Data 4
Genes (9): FOXQ1, SALL4, ETV4, TRIM32, PKNOX2, PAX3, SIX5, HOXB6, NR2F1

Column: 41467_2018_5016_MOESM7_ESM.xls-Sheet1-Unnamed_154
Caption: only a few known TFs were recovered as unique hubs (Table 2; Supplementary Data **4**)  Supplementary Data 4
Genes (9): HNF4A, LMX1B, SIM2, ZNF556, POU3F1, HOXC4, ZNF469, POU6F1, BHLHE41

Column: 41467_2018_5016_MOESM7_ESM.xls-Sheet1-Unnamed_155
Caption: only a few known TFs were recovered as unique hubs (Table 2; Supplementary Data **4**)  Supplementary Data 4
Genes (10): ZNF239, ZNF132, RBPJL, ZNF98, RARB, FOS, DUXA, PRDM5, PITX1, ZIC1

Column: 41467_2018_5016_MOESM7_ESM.xls-Sheet1-Unnamed_156
Caption: only a few known TFs were recovered as unique hubs (Table 2; Supplementary Data **4**)  Supplementary Data 4
Genes (10): DCC, ZNF343, ZNF219, ZNF117, ZNF257, JDP2, ZNF726, ZNF283, TCF7L1, SOX12

Column: 41467_2018_5016_MOESM7_ESM.xls-Sheet1-Unnamed_157
Caption: only a few known TFs were recovered as unique hubs (Table 2; Supplementary Data **4**)  Supplementary Data 4
Genes (7): JUND, HSBP1, PKN1, JUN, CTNNB1, PDX1, WIZ

Column: 41467_2018_5016_MOESM7_ESM.xls-Sheet1-Unnamed_161
Caption: only a few known TFs were recovered as unique hubs (Table 2; Supplementary Data **4**)  Supplementary Data 4
Genes (5): HES4, MED15, NFIC, TRIP6, SCAND1

Column: 41467_2018_5016_MOESM7_ESM.xls-Sheet1-Unnamed_162
Caption: only a few known TFs were recovered as unique hubs (Table 2; Supplementary Data **4**)  Supplementary Data 4
Genes (9): ZNF296, BCL6, NFIX, PPARGC1B, ZNF117, NFATC4, MAFK, ZNF646, ZNF891

Column: 41467_2018_5016_MOESM7_ESM.xls-Sheet1-Unnamed_163
Caption: only a few known TFs were recovered as unique hubs (Table 2; Supplementary Data **4**)  Supplementary Data 4
Genes (9): BLZF1, CREB3L4, FIZ1, DACH2, E2F6, ELK1, ESRRA, FOXO6, CDX2

Column: 41467_2018_5016_MOESM7_ESM.xls-Sheet1-Unnamed_164
Caption: only a few known TFs were recovered as unique hubs (Table 2; Supplementary Data **4**)  Supplementary Data 4
Genes (6): ATN1, MED13, ZNF770, MTA1, CREBBP, ZNF91

Column: 41467_2018_5016_MOESM7_ESM.xls-Sheet1-Unnamed_165
Caption: only a few known TFs were recovered as unique hubs (Table 2; Supplementary Data **4**)  Supplementary Data 4
Genes (10): BANP, ATF6B, ANKRD1, ARID3A, CAMTA2, ETV3, ATF7, E4F1, ELF4, BCL3

Column: 41467_2018_5016_MOESM7_ESM.xls-Sheet1-Unnamed_166
Caption: only a few known TFs were recovered as unique hubs (Table 2; Supplementary Data **4**)  Supplementary Data 4
Genes (9): BRCA1, BRD1, APBB3, BBX, BATF2, CAPN15, E2F7, ASCL4, ADNP2
